Gene lists read by software from the paper's tables and supplementary files (Rummagene). Names were converted to human gene symbols, whatever the organism studied; row order is not kept.

Genes (17): ALK BRAF CDK4 EGFR ERBB2 EWSR1 KIT KRAS MAP2K1 MDM2 MET MSH3 NRAS PIK3CA ROS1 TERT TP53
Column: JCLA-37-e24977-s001.xlsx-Table_S5-Unnamed_4
Caption: M bp in size and contained 18,910 probes against 1123 genes listed in Table **S1**  Table S1  Click here for additional data file

Genes (62): ABCA4 ABL1 ADGRA2 ARID2 BABAM1 BLM CACNA1D CCNQ CD274 CDK8 CLDN17 CSDE1 CYP2C9 DNAJB1 E2F7 EPHA3 ERBB2 ERG FCGR3A FITM2 FZR1 GNA11 GTF2I H3C8 HLA-DQB2 HTRA2 IL7R JAK3 JAZF1 KMT2B LRP1B MAP3K7 MEIS3 MST1R NAT2 NCOA1 NIPBL NSD3 PAK5 PALLD PDGFB PDPK1 PIK3R1 POLB PREX2 PTP4A1 RAD51C RELN ROR1 RYR2 SESN3 SLC7A8 SOCS1 STAG2 SYNE1 TET1 TNFRSF11B TRIP13 UNC13C WNK4 WWTR1 ZNF12
Column: JCLA-37-e24977-s001.xlsx-TableS1-Table_S1
Caption: M bp in size and contained 18,910 probes against 1123 genes listed in Table **S1**  Table S1  Click here for additional data file

Genes (62): ABCB1 ABL2 ADORA2A ARID4A BACH2 BMPR1A CACNA1E CD276 CDKN1A CLDN18 CSF1R CYP2D6 DNAJC13 E2F8 EPHA5 ERG ERRFI1 FANCA FGF10 FLCN GAB1 GNA13 GUCY2C H3C10 HLA-DRA ICOSLG ING1 JUN KIF5B KMT2C LRP5 MAP4K3 MEN1 MTAP NBN NCOA2 NKX2-1 NT5C2 PARP1 PDS5A PHF1 PIK3R2 POLD1 PRKACA PRKN PTPN1 RAD51D RET ROS1 SALL4 SETBP1 SLIT2 SOD2 STAT1 TAB2 TET2 TNFRSF14 TRRAP UPF1 WRN YAP1 ZNF148
Column: JCLA-37-e24977-s001.xlsx-TableS1-Target_genes_in_the_designed_DNA_panel_and_RNA_panel
Caption: M bp in size and contained 18,910 probes against 1123 genes listed in Table **S1**  Table S1  Click here for additional data file

Genes (62): ABCB11 AFF3 AKT3 ARID5B BAP1 BMPR2 CAD CD52 CDKN1B CLEC3A CNTF CSF3R CYP4B1 DNMT1 EED EPHA7 ESCO2 ESR1 FANCB FGF12 FLI1 GABRA6 GNAQ H3-3A H3C11 HLA-DRB1 ID3 INHA KAT6A KMT2A KMT2D KMT5A LRP6 MAPK1 MERTK MTHFR NCOA3 NKX3-1 NR4A3 NTHL1 PARP2 PDSS2 PIK3R3 PLAG1 POLE PRKAR1A PTPN11 RAD52 REV1 RPF2 SAMHD1 SETD1A SLX4 SOS1 STAT2 TAB3 TET3 TNFRSF1A TSC1 USP25 WT1 ZNF217
Column: JCLA-37-e24977-s001.xlsx-TableS1-Unnamed_3
Caption: M bp in size and contained 18,910 probes against 1123 genes listed in Table **S1**  Table S1  Click here for additional data file

Genes (59): AGO2 ALK ASPHD2 BARD1 BOLA3 CALR CD70 CDKN1C CLIP1 CTCF CYSLTR2 DNMT3A EFTUD2 EPHB1 ESR1 ETV1 FANCC FGF14 FLT1 GALNT12 GNAS H3-3B H3C12 HLA-DRB3 IDH1 INHBA KAT6B KMT5A LTK MAPK3 MET MTOR NCOR1 NLGN3 NTRK1 PARP3 PBX1 PGM5 PIM1 POLG PPARG PRKCA PTPN14 RAD54B RFC5 RPL22 SBDS SETD1B SFT2D3 SMAD2 SOX10 STAT3 TAC4 TFE3 TNRC6B TSC2 USP6 WWTR1 ZNF521
Column: JCLA-37-e24977-s001.xlsx-TableS1-Unnamed_4
Caption: M bp in size and contained 18,910 probes against 1123 genes listed in Table **S1**  Table S1  Click here for additional data file

Genes (61): ABCC2 AKT1 ASXL1 ATF1 BASP1 BRAF CAMTA1 CD74 CDKN2A CLNK COP1 CTLA4 DAPK2 DNMT3B EGFL7 EPHB2 EPM2A ETS1 ETV4 FANCD2 FGF18 FLT3 GALNT18 GNG12 H3-5 H3C14 HLA-DRB4 IDH2 INO80 KCNA4 KNSTRN LYN MAPKAP1 MGA MSMB MTR NCOR2 NLRP12 NTRK2 PAX3 PGR PHF1 PIP5K1B POLH PRKACA PRKCI PTPN6 RAD54L RPS6KA4 SDC4 SETD2 SMAD3 SOX17 STAT4 TACR3 TFG TOM1 TSHR USP7 XIAP ZNF703
Column: JCLA-37-e24977-s001.xlsx-TableS1-Unnamed_5
Caption: M bp in size and contained 18,910 probes against 1123 genes listed in Table **S1**  Table S1  Click here for additional data file

Genes (59): ABCC4 AKT2 ASXL2 BBC3 BCL2 BRAT1 CARD11 CD79A CDKN2B CLTC CTNNA1 DAXX DOCK3 EGFR EPHB4 ETV1 ETV5 FANCE FGF19 FLT4 GALR1 GPAA1 H3C13 HAS3 HLA-DRB5 IFNAR2 INPP4A KCNJ5 KPNA2 LZTR1 MARK3 MTRR MYB NCSTN NLRP6 NOL10 NTRK3 PAX5 PHF6 PIWIL1 POLQ PRKCSH PTPRD RAF1 RGPD8 RPS6KA5 RPS6KB1 SDHA SETD5 SMAD4 SOX2 STAT5A TAF1 TFRC TOP1 TST USP8 XPA ZNF750
Column: JCLA-37-e24977-s001.xlsx-TableS1-Unnamed_6
Caption: M bp in size and contained 18,910 probes against 1123 genes listed in Table **S1**  Table S1  Click here for additional data file

Genes (61): ABCC6 AKT3 ATG5 BCL10 BCOR BRCA1 CARM1 CD79B CDKN2C CMTM7 CTNNB1 DAZAP1 DOCK8 EIF1AX EPHX1 ETV4 ETV6 FANCF FGF23 FN1 GAMT GPC3 H3-4 HDAC1 HEATR4 HNF1A IFNG INPP4B KDM3B KRAS MACF1 MAST4 MITF MUC19 MYC NDE1 NONO NUAK1 PAX7 PHOX2B PLAG1 POLR2F PRKD1 PTPRO RANBP2 RET RHBDF2 RPS6KB2 SDHAF2 SEZ6L SLC45A3 SMARCA1 SOX9 STAT5B TAF1B TGFBR1 TOP2A TUBB3 USP9X XPC ZRSR2
Column: JCLA-37-e24977-s001.xlsx-TableS1-Unnamed_7
Caption: M bp in size and contained 18,910 probes against 1123 genes listed in Table **S1**  Table S1  Click here for additional data file

Genes (61): ABCG1 ALK ATM BCL11A BCR BRCA2 CARS1 CDA CDX2 CMTM8 CTR9 DCUN1D1 DOT1L EIF4A2 EPSTI1 ETV5 EWSR1 FANCG FGF3 FOXA1 GAS7 GPRC6A HDAC4 HLA-A HNF4G IFNGR1 INPPL1 KDM5A LARGE1 MAD2L2 MAX MKNK1 MUTYH NCOA1 NDST3 NOTCH1 NUDT15 PAX8 PIGK PLAUR PON2 PRKDC PTPRS RARA RHEB ROS1 RPGRIP1 RPTOR SDHB SF3B1 SMARCA2 SPEN STAT6 TAF4 TGFBR2 THADA TP53 TWIST2 VEGFA XPO1 ZZEF1
Column: JCLA-37-e24977-s001.xlsx-TableS1-Unnamed_8
Caption: M bp in size and contained 18,910 probes against 1123 genes listed in Table **S1**  Table S1  Click here for additional data file

Genes (60): ABL1 ALOX12B ATP13A4 BCL11B BRAF BRD3 CDC42 CEBPA CNOT3 CUL3 DDB2 DPYD EIF4E ERBB2 ETV6 FANCI FGF4 FGFR1 FOXF1 GAPDH GATA1 GPS2 HDAC6 HLA-B HNRNPA2B1 IFNGR2 INSR KDM5C LARP4B MAF MBL2 MLH1 MYB NCOA2 NDUFA13 NOTCH2 NUF2 PBRM1 PIGQ PLCB4 POT1 PRKN PTPRT RASA1 RHOA RPS6KB1 RRAGC SDHC SGCD SMARCA4 SPOCK1 STIL TAP1 TCHH TGFBR3 TP53BP1 TPM3 TYMS VHL XRCC1
Column: JCLA-37-e24977-s001.xlsx-TableS1-Unnamed_9
Caption: M bp in size and contained 18,910 probes against 1123 genes listed in Table **S1**  Table S1  Click here for additional data file

Genes (60): ABL2 ALOX5AP ATP6AP1 BCL2 BRD3 BRD4 CDC42BPA CELF2 CNTN6 CUL4A DDR1 DRD1 ELAC2 ERBB3 EWSR1 FANCL FGF5 FGFR2 FOXK1 GATA2 GOLM2 GREM1 HERC2 HLA-C HNRNPK IGF1 IRF1 KDM6A LATS1 MAFB MC1R MLH3 MYBL1 NDUFAF6 NOTCH1 NOTCH3 NUP188 PBX3 PIGS PLCG2 PPARG PRKCB PRNP PYGB RB1 RIC1 RRAS RSPO2 SDHD SGK1 SMARCB1 SPOP STK11 TAP2 TGIF1 TP63 TPR TYRO3 VPS13A XRCC2
Column: JCLA-37-e24977-s001.xlsx-TableS1-Unnamed_10
Caption: M bp in size and contained 18,910 probes against 1123 genes listed in Table **S1**  Table S1  Click here for additional data file

Genes (60): ABRAXAS1 AMER1 ATR BCL2L1 BRD4 BRD7 CASP8 CDC5L CENPA CNTNAP5 CUX1 DDR2 DROSHA ELF3 ERBB4 EXT1 FANCM FGF6 FGFR3 FOXK2 GATA3 GRHL1 HGF HLA-DMA HOXB13 IGF1R IRF2 KDR LATS2 MAGI2 MCL1 MKI67 MLLT3 MYC NEFH NOTCH2 NOTCH4 NUP93 PCDH9 PIGT PLD5 PPHLN1 PRRX1 QKI RBBP8 RELA RICTOR RRAS2 RSPO3 SDK1 SH2B3 SMARCD1 SPP2 TAPBP TIMM17A TPD52 U2AF1 VPS35 WHR1 XRCC3
Column: JCLA-37-e24977-s001.xlsx-TableS1-Unnamed_11
Caption: M bp in size and contained 18,910 probes against 1123 genes listed in Table **S1**  Table S1  Click here for additional data file

Genes (60): ACAD9 ANKRD11 ATRIP BCL2L11 BRIP1 CBFB CD74 CDC7 CENPN COL1A1 COP1 CXCR2 DDX3X DSCAM ERBIN EXT2 FAP FGF8 FGFR4 FOXL2 GATA4 GRIK1 HIF1A HLA-DMB HOXC13 IGF2 IRF4 KEAP1 LCOR LOC102724594 MALT1 MDC1 MIDEAS MOGS MYCL NEGR1 NOVA1 NR4A3 NUTM1 PCM1 PIGU PLEKHA6 PPM1D PRSS1 RAB35 RBCK1 RINT1 RRM1 SEC24A SH2D1A SLC34A2 SMARCE1 SPRED1 STK40 TBK1 TFEB TIPARP TPMT VTCN1 YAP1
Column: JCLA-37-e24977-s001.xlsx-TableS1-Unnamed_12
Caption: M bp in size and contained 18,910 probes against 1123 genes listed in Table **S1**  Table S1  Click here for additional data file

Genes (60): ACTA2 ANKRD26 ATF1 ATRX BCL2L2 BRPF1 CBL CDC73 CEP55 CIC COL5A1 CXCR4 DDX4 DUSP4 ELOC ERCC1 EZH1 FAS FGF9 FLI1 FOXN2 GATA6 GRIN2A H1-2 HLA-DOA HOXD13 IGF2R IRF9 KEL LEPR MAP2K1 MDM2 MEAK7 MPL MYCN NEK6 NPM1 NRG1 NUP214 OSTN PDCD1 PIK3AP1 PLK2 PPP2R1A PRSS8 RABL3 RBFOX1 RIPK1 RSPO2 SEMA3A SH3YL1 SLC45A3 SMC1A SPRTN STT3A TBL1XR1 TRAF2 UBAC2 WAS YES1
Column: JCLA-37-e24977-s001.xlsx-TableS1-Unnamed_13
Caption: M bp in size and contained 18,910 probes against 1123 genes listed in Table **S1**  Table S1  Click here for additional data file

Genes (59): ACTB ANXA7 ATXN7 BCL6 BTG1 CBR3 CDH1 CERKL CLDN18 COL6A3 COTL1 CXXC4 DDX41 DYNC2H1 EML4 ERCC2 EZH2 FAT1 FGFR1 FOSB FOXO1 GEN1 GRM3 H2BC5 HLA-DOB HRAS IGFBPL1 IRS1 KIF5B LHX2 MAP2K2 MDM4 MLLT10 MRE11 MYD88 NF1 NPRL2 NTRK1 OTULIN PDCD1LG2 PIK3C2B PLXNC1 PPP2R2A PSMB8 RAC1 RBFOX2 RIT1 RSPO3 SEMA3C SHOC2 SMC3 SPTA1 SS18 STXBP6 TBX3 TLL1 TRAF3 UBR5 WDR35
Column: JCLA-37-e24977-s001.xlsx-TableS1-Unnamed_14
Caption: M bp in size and contained 18,910 probes against 1123 genes listed in Table **S1**  Table S1  Click here for additional data file

Genes (59): ACTG1 APC AURKA BCOR BTG2 CCNB3 CDH11 CHD2 CLTC CREBBP CYLC2 DDX6 E2F1 EMSY ERCC3 EZR FAT4 FGFR2 FOSB FOXO1 FOXP1 GGH GSK3B H3C1 HLA-DPA1 HSD17B3 IKBKE IRS2 KIT LIFR MAP2K4 MECOM MSH2 MYH11 NF2 NQO1 NTRK2 P2RY8 PDE11A PIK3C2G PMAIP1 PPP2R3C PSMB9 RAC2 RBFOX3 RNASEL RTEL1 SEMA3E SHQ1 SMG1 SRC STAT6 STYX TCF3 TRAF5 UFC1 WDR72 YWHAE ZBTB16
Column: JCLA-37-e24977-s001.xlsx-TableS1-Unnamed_15
Caption: M bp in size and contained 18,910 probes against 1123 genes listed in Table **S1**  Table S1  Click here for additional data file

Genes (59): ACVR1 AR AURKB BCORL1 BTK CCND1 CDK12 CHD4 COL6A3 CRKL CYLD DHFR E2F2 ENOSF1 ERCC4 FADD FBXO11 FGFR3 FRS2 FUS GID4 GSTA1 H3C2 HLA-DPB1 HSD17B7 IKBKG IRS4 KLC1 LIPT2 MAP2K7 MED12 MSH3 MYH9 NFASC NRAS NTRK3 P3H3 PAK2 PDGFB PIK3C3 PML PPP4R2 PSTK RAD21 RBM10 RNF213 RUNX1 SEPTIN9 SIN3A SMO SRGAP1 SUFU TCF4 TERT TM9SF4 TRAF7 UGT1A1 WEE1 ZBTB2
Column: JCLA-37-e24977-s001.xlsx-TableS1-Unnamed_16
Caption: M bp in size and contained 18,910 probes against 1123 genes listed in Table **S1**  Table S1  Click here for additional data file

Genes (59): ACVR1B ARAF AXIN1 BCR BUB1 CCND2 CDK2 CHD8 CRLF2 CSF1R CYP17A1 DICER1 E2F3 EP300 ERCC5 FAF1 FBH1 FGFR4 FUBP1 GJB6 GLI1 GSTA5 H3C3 HEY1 HSD3B1 IKZF1 ITCH KLF4 LMO1 MAP3K1 MED13L MSH6 MYO5A NFE2L2 NRG1 NUTM1 PAK1 PARP4 PDGFRA PIK3CA PMS1 PPP6C PTCH1 RAD50 RBM11 RNF31 RUNX1T1 SERPINB3 SIX1 SMURF1 SRSF2 SUZ12 TCF7L2 TFE3 TMEM127 TRDMT1 UGT1A10 WIPI2 ZBTB20
Column: JCLA-37-e24977-s001.xlsx-TableS1-Unnamed_17
Caption: M bp in size and contained 18,910 probes against 1123 genes listed in Table **S1**  Table S1  Click here for additional data file

Genes (58): ACVR2A ARFRP1 AXIN2 BUB1B CCN6 CCND3 CDK4 CHEK1 CRNKL1 CYP19A1 DIS3 DNAJB1 E2F4 EPAS1 ERCC6 FAM135B FBXO38 FH FYN GLI1 GSTM1 H3C4 HEY1 HLA-DQA1 HMGA2 HSP90AA1 IL10 JAGN1 KLF5 MAP3K13 MED23 MSI1 MYOD1 NFKB2 NRIP1 PAK3 PAX3 PDGFRB PIK3CB PMS2 PRDM1 PTCH2 RAD51 RECQL RNF43 RUNX3 SERPINB4 SLC22A16 SMYD3 SPINK1 SS18 SVIL TEK TFG TMEM94 TRIM22 UGT1A9 ZDHHC8
Column: JCLA-37-e24977-s001.xlsx-TableS1-Unnamed_18
Caption: M bp in size and contained 18,910 probes against 1123 genes listed in Table **S1**  Table S1  Click here for additional data file

Genes (59): ADAMTS2 ARID1A AXL BIRC3 C1QTNF3 CCN6 CCNE1 CDK6 CHEK2 CRTC1 CYP1B1 DKK2 E2F5 EGFR EPCAM ERCC8 FAM162B FBXW7 FHIT FZD10 GLI2 GSTP1 H3C6 HLA-DQA2 HMGA2 HSPA12A IL15RA JAK1 JAZF1 KLHL6 LOX MAP3K14 MED24 MSI2 NAB2 NFKBIA NSD1 PAK5 PAX7 PDIA3 PIK3CD PMS2 PRDM14 PTEN RAD51AP2 RECQL4 RNF6 RXRA SESN1 SLC25A32 SNCAIP ST3GAL4 SYAP1 THADA TMPRSS2 TRIM5 ULK2 WNK1 ZEB1
Column: JCLA-37-e24977-s001.xlsx-TableS1-Unnamed_19
Caption: M bp in size and contained 18,910 probes against 1123 genes listed in Table **S1**  Table S1  Click here for additional data file

Genes (57): ADAR ARID1B B2M BIRC6 C8orf34 CD22 CDK7 CIC CRYL1 CYP2B6 DMRT2 E2F6 EML4 EPHA2 ERF FCGR2A FHOD3 FZD3 GLRX3 GSTT1 H3C7 HLA-DQB1 HSPG2 IL32 JAK2 KMT2A LRIG2 MAP3K21 MEF2B MSMB MST1 NAPRT NHEJ1 NSD2 PALB2 PBX1 PDK1 PIK3CG PNRC1 PRDM2 PTN RAD51B REL RNPEP RYBP SESN2 SLC34A2 STAG1 SYK TENT5C TERT TNFAIP3 TPM3 TRIP11 UMPS WNK2 ZFHX3
Column: JCLA-37-e24977-s001.xlsx-TableS1-Unnamed_20
Caption: M bp in size and contained 18,910 probes against 1123 genes listed in Table **S1**  Table S1  Click here for additional data file

Paper: PMC10681543
